Source: Rummagene, which extracts columns of genes from supplementary tables. Genes are given as human symbols even where the study used another organism, and not in the table's order.

Genes (9): DNMT1 HDAC1 HDAC2 HDAC3 HDAC4 HDAC5 HDAC7 KAT2B TET1
Column: nihms-1504472.nxml--Unnamed_1
Caption: histone acetylation that control memory are histone acetyltransferase (HAT) CBP/p300 and histone deacetylase HDAC2 (**Table 1**)  Brief summary of the role of HDACs/DNMTs/TET1 in memory formationHDAC1HDAC2HDAC3HDAC4HDAC5HDAC7CBP/p300PCAFKAT5 (Tip60)DNMT1DNMT1/3aDNMT3aDNMT3a2TET1

Paper: PMC6128695
